Source: Rummagene, which extracts columns of genes from supplementary tables. Genes are given as human symbols even where the study used another organism, and not in the table's order.

Genes (193): AKT1, AKT2, ALDH1A1, ALK, APC, ATM, ATR, ATRIP, AURKA, AURKB, AXIN1, AXL, BAP1, BCL2, BIRC5, BLK, BRAF, BRCA1, BRCA2, BTK, BUB1, BUB1B, CASP8, CBL, CCNA2, CCNB1, CCNB2, CCND1, CCND2, CCNE1, CCNH, CD44, CDC25C, CDC6, CDC7, CDH1, CDK1, CDK2, CDK4, CDK7, CDK9, CDKN1A, CDKN1B, CDKN2A, CENPA, CHEK1, CHEK2, CIC, CXCR4, DBF4, DDR2, DLGAP5, DLL3, DNMT1, DNMT3A, DNMT3B, E2F1, EGF, EGFR, EIF4A2, EIF4E, EIF4EBP1, ENO1, ERBB2, ETV6, FANCA, FANCC, FANCD2, FANCE, FANCF, FANCG, FANCL, FBXW7, FGF10, FGFR1, FLT3, FUBP1, FYN, G6PD, GLS, GNAS, HDAC1, HDAC2, HDAC3, HDAC6, HIF1A, HMGA1, HMGA2, HRAS, IDH1, IDH2, IKBKE, IL6, IL7R, JAK2, JAK3, KEAP1, KIT, KMT2A, KRAS, LDHA, MAD2L1, MAP2K1, MCL1, MCM2, MCM3, MCM4, MCM5, MCM6, MCM7, MDM2, MEN1, MET, MKI67, MTOR, MYBL2, MYC, NDRG1, NF1, NF2, NFE2L2, NOTCH1, NPM1, NTRK1, NTRK3, PALB2, PDE4DIP, PDGFRA, PDGFRB, PDPK1, PGK1, PIK3CA, PKM, PLK1, PRKAA1, PRKAB1, PRKAG1, PRKDC, PRKN, PTEN, PTGES3, PTPRD, RAD51, RASSF1, RB1, RET, RHEB, RICTOR, ROS1, RPE, RPIA, RPS6, RPS6KA1, RPS6KA3, RPTOR, RUNX1T1, SETD2, SGK1, SIRT1, SIRT2, SIRT3, SIRT5, SIRT6, SIRT7, SKP2, SMAD4, SMARCA4, SOX2, SPARC, SPOP, SRC, STAT3, STAT5B, STK11, SYK, TALDO1, TERT, TET1, TET2, TK1, TKT, TNFRSF8, TOP2A, TP53, TSC1, TSC2, TTK, TXN, TXNRD1, UBE2C, VEGFA, WEE1, WT1
Column: mmc3.xlsx-Major_Cancers_4GPT-Unnamed_24

Genes (199): ALK, APC, AQP5, ARAF, ARID1A, ARID2, ASCL1, ATM, ATR, AXIN1, B2M, BAK1, BAX, BCL2, BCL2L1, BIRC5, BRAF, BRCA1, BRCA2, CASP3, CASP8, CASP9, CCL2, CCL5, CCNA2, CCNB1, CCND1, CCNE1, CCNE2, CCR5, CD274, CDH1, CDH2, CDK4, CDK6, CDKN1A, CDKN1B, CDKN2A, CDKN2B, CDKN2C, CHEK1, CHEK2, CLDN18, CTLA4, CTNNB1, CXCL10, CXCL12, CXCL9, CXCR4, DDR2, DKK1, DLL1, DLL3, DNMT3A, DVL1, E2F1, E2F3, EGFR, EPCAM, ERBB2, ERBB3, ERBB4, ERCC1, ERCC2, ERCC3, ERCC4, EZH2, FGFR1, FGFR2, FGFR3, FGFR4, FOS, FZD2, FZD7, GLI1, GSK3B, HAVCR2, HES1, HEY1, HLA-A, HLA-B, HLA-C, HRAS, ICAM1, IDH1, IDH2, IL10, IL10RA, IL10RB, IL6, IL6R, ITGB1, ITGB3, JAG1, JAG2, JAK1, JAK2, JUN, KDR, KEAP1, KMT2C, KMT2D, KRAS, LAG3, MAP2K1, MAP2K4, MAP2K7, MAPK1, MAPK3, MCL1, MDM2, MDM4, MET, MLH1, MMP2, MMP9, MSH2, MSH6, MYC, MYCL, MYCN, NAPSA, NEUROD1, NF1, NFE2L2, NKX2-1, NOTCH1, NOTCH2, NOTCH3, NOTCH4, NRAS, PARP1, PDCD1, PDCD1LG2, PDGFB, PDGFRB, PIK3CA, PLAU, PMS2, POLD1, POLE, POU2F3, PTCH1, PTEN, RAD50, RAD51, RAD52, RAF1, RASA1, RB1, RBL1, RBL2, RET, ROS1, RPS6KB1, SDC1, SDC2, SDC4, SERPINE1, SETD2, SF3B1, SFTPA1, SFTPA2, SFTPB, SFTPC, SLC34A2, SMARCA2, SMARCA4, SMO, SNAI1, SNAI2, SOS1, SRSF2, STAT3, STAT5B, STAT6, STK11, TGFB1, TGFBI, TGFBR1, TGFBR2, TIGIT, TP53, TP63, TP73, TWIST1, U2AF1, VCAM1, VEGFA, VIM, VTCN1, WNT1, WNT2, WNT7B, XPA, XPC, ZEB1, ZEB2, ZRSR2
Column: mmc3.xlsx-Major_Cancers_4GPT-Unnamed_26

Genes (199): ABL1, AKT1, ALK, APC, ARID1A, ARID2, ATM, ATR, AURKA, AURKB, AXIN1, AXIN2, BAK1, BAX, BCL2, BCL2L1, BRAF, BRCA1, BRCA2, BUB1, CAV1, CAV2, CCNA2, CCNB1, CCNB2, CCND1, CCND2, CCND3, CCNE1, CCNE2, CDC25A, CDC25B, CDC25C, CDH1, CDH2, CDK4, CDK6, CDKN1A, CDKN1B, CDKN1C, CDKN2A, CDKN2B, CDKN2C, CHEK2, CTNNB1, DDR2, DSC3, DSP, DVL1, DVL2, DVL3, E2F1, E2F2, E2F3, E2F4, E2F5, E2F6, E2F7, E2F8, EGFL7, EGFR, EML4, EPHA2, EPHA3, EPHB2, ERBB2, FGFR1, FGFR2, FGFR3, FGFR4, FLT3, FN1, FOS, FOXA2, GLI1, GLI2, GLI3, GRB10, GRB2, GSK3B, HIF1A, HNF1A, HNF4A, HOXA9, HOXB7, HOXC6, HOXD10, IGF1R, IGF2R, IRS1, IRS2, ITGA5, ITGB1, JAK2, JUN, KDR, KIT, KMT2C, KMT2D, KRAS, KRT14, KRT5, KRT7, LEF1, MAP2K1, MAPK1, MAPK3, MCL1, MDM2, MDM4, MET, MMP2, MMP9, MTOR, MUC1, MUC4, MUC5B, MYC, NF1, NKX2-1, NKX2-8, NOTCH1, NOTCH2, NOTCH3, NOTCH4, NTRK1, PBRM1, PDCD4, PDGFRA, PDGFRB, PDPK1, PIK3CA, PLAU, PLK1, PTEN, PTPN11, PTPN13, PTPRD, PTPRT, RASA1, RASGRF1, RASSF1, RB1, RBM5, RET, RHEB, RICTOR, ROS1, RPL11, SCGB1A1, SERPINE1, SFTPA1, SFTPA2, SFTPB, SFTPC, SMAD2, SMAD3, SMAD4, SMARCA4, SMARCB1, SMO, SNAI1, SNAI2, SOCS1, SOCS3, SOS1, SOX2, SOX9, SPRED1, SPRY2, SRC, STAT3, STAT5A, STAT5B, STK11, TCF7L2, TERT, TIMP1, TIMP2, TP53, TP63, TSC1, TSC2, TWIST1, TWIST2, VEGFA, VEGFB, VEGFC, VEGFD, VHL, VIM, WEE1, WNT1, WNT2, WNT3A, WNT5A, WNT7B, ZEB1, ZEB2
Column: mmc3.xlsx-Major_Cancers_4GPT-Unnamed_27

Genes (163): ADAM17, ADH4, AFP, ALB, ALDH1A1, ALDH3A1, ALDOB, ANGPTL3, APOB, APOE, ASGR1, AURKA, AXIN1, BBC3, BCL2L1, BIRC5, BRCA1, C1QBP, CAT, CCND1, CCNE1, CCR5, CD44, CDC25A, CDH1, CDK1, CDKN2A, CEACAM1, CFH, CLDN1, CLEC4G, CLU, COLEC11, CTNNB1, CTSO, CXCL8, CYGB, CYP3A4, DAB2IP, DCPS, DDX3X, DHCR24, DIABLO, DLK1, DNAJA1, E2F1, EDN1, EFEMP1, ENO1, ENPP2, EPAS1, EPCAM, EPHA2, ERBB2, EZH2, FABP1, FADS2, FASN, FBLN5, FGFR4, FOS, FOXO1, FTCD, FUT1, G6PD, GABRP, GAPDH, GGT1, GLUL, GPC2, GPC3, GPX2, GRN, GSR, GSS, GSTP1, HADHA, HCCS, HDAC1, HGF, HIF1A, HK2, HMOX1, IGF2, IL10, IL11, IL6, ITPKA, JUN, KRAS, KRT19, LDHA, LEPR, LIN28B, LIPA, LRP1, LRP2, MAPK1, MCL1, MDK, MDM2, MET, MIF, MMP9, MTOR, MTTP, MUC1, MYC, NANOG, NFE2L2, NNMT, NQO1, NR2F2, NRAS, NUPR1, OSM, PDLIM2, PFN1, PIGR, PIK3CA, PKM, PLA2G10, PLG, PLK1, POU5F1, PRDX1, PRSS8, PTEN, PTPRF, RASSF1, RHEB, ROCK1, RPS6KB1, SALL4, SAT1, SCARB1, SELENBP1, SERPINA1, SERPINE1, SHMT1, SLC22A1, SLC2A1, SLCO1B1, SOD1, SOD2, SOX2, SOX9, SPARC, SPP1, STAT3, STATH, TACSTD2, TERT, TGFA, THBS1, TP53, TRIM44, TXNRD1, UBE2C, UGDH, VEGFA, VWF, XIAP
Column: mmc3.xlsx-Major_Cancers_4GPT-Unnamed_28

Genes (200): AFP, AGR2, AKT1, ALB, ARID1A, ARID2, ATM, ATR, AURKA, AURKB, BAP1, BAX, BCL2, BIRC5, BMP4, BMP7, BRCA1, BRCA2, BUB1, BUB1B, CASP3, CASP8, CAT, CCL2, CCL5, CCND1, CCNE1, CCNE2, CDC20, CDC42, CDH1, CDH17, CDH2, CDK4, CDK6, CDKN1A, CDKN1B, CDKN2A, CEACAM5, CEACAM6, CEBPA, CEBPB, CHEK1, CHEK2, CTNNB1, CXCL10, CXCL12, CXCR4, CYP1A2, CYP2C19, CYP2C9, CYP2E1, CYP3A4, DKK1, E2F1, E2F2, EGFR, EIF4EBP1, EPCAM, ERBB2, ERBB3, ERBB4, ERCC1, ERCC2, FANCD2, FANCI, FEN1, FGFR4, FN1, FOS, FOXA2, FOXM1, FOXO1, FOXO3, GATA4, GATA6, GPC3, GPX1, GSTM1, GSTP1, HNF1A, HNF1B, HNF4A, HOXA13, HOXB7, HOXC8, HOXD10, HRAS, IGF2, IL6, IRF1, IRF3, IRF7, ITGA2, ITGB1, ITGB3, ITGB4, ITGB6, JAK2, JUN, KLF4, KLF5, KRAS, KRT19, LAMA1, LAMC1, LGR5, MAD2L1, MAPK1, MAPK3, MCL1, MDM2, MDM4, MEIS1, MET, MLH1, MMP13, MMP2, MMP7, MMP9, MSH2, MSH6, MTOR, MUC1, MUC16, MUC5AC, MYC, NEK2, NFKB1, NFKB2, NOTCH1, NOTCH2, NQO1, NR1H3, NR1I2, NRAS, PARP1, PBRM1, PBX1, PDGFRA, PIK3CA, PIK3R1, PLK1, PMS2, POLQ, PPARA, PPARG, PRDX1, PRDX2, PROM1, PTEN, RAC1, RAD51, RB1, REG3A, RELA, RELB, RHOA, RPS6KB1, RXRA, SALL4, SIRT1, SIRT7, SMAD2, SMAD3, SMAD4, SMARCA4, SMARCB1, SNAI1, SNAI2, SOCS1, SOCS3, SOD1, SOD2, SOX9, SPP1, SRC, STAT1, STAT3, STAT5A, STAT5B, SULT2A1, TERT, TGFBR1, TGFBR2, TIMP1, TIMP2, TOP2A, TP53, TWIST1, TWIST2, UBE2C, UGT1A1, VEGFA, VIM, WNT5A, WRN, XIAP, XRCC1, ZEB1
Column: mmc3.xlsx-Major_Cancers_4GPT-Unnamed_31

Genes (186): ABLIM1, AIM2, AKT1, AKT3, ALCAM, APOE, ARNT, ATM, ATR, AURKA, AXIN1, BAP1, BCL2, BCL2L1, BRAF, CADM1, CASP3, CCND1, CCND3, CCNE1, CD44, CDK4, CDKN1A, CDKN1B, CDKN2A, CEBPD, CHEK1, CHEK2, CLU, CRKL, CSPG4, CTLA4, CTNNB1, CXCL1, CXCL10, CXCL2, CXCL8, CXCR4, DCT, EFNA1, EGF, EGFR, ERBB3, ERBB4, FASLG, FGF2, FGFR2, FGFR3, FGFR4, FOSL1, FOSL2, FOXD3, FOXO1, FOXO3, FOXQ1, GAB2, GNA11, GNAQ, GRB2, GSK3B, H3-3A, H3-3B, HGF, HIF1A, HMGA1, HMGA2, HRAS, ICAM1, IDO1, IDO2, IFNG, IGFBP3, IGFBP5, IGFBP7, IL10, IL18, IL1B, IL6, IRF1, ITGA4, ITGAV, JAK1, JAK2, JAK3, JUN, JUP, KEAP1, KHDRBS1, KIT, KITLG, LAMA5, LAMB3, LAMC2, LATS1, LCK, LDHA, LMNA, MAGEA4, MAPK1, MC1R, MCAM, MDK, MDM2, MET, MIF, MITF, MLANA, MMP2, MYC, NCAM1, NF1, NFKBIA, NOTCH2, NOX4, NRAS, NRP1, NUAK1, OCA2, PDCD1LG2, PDGFRA, PDGFRB, PDIA3, PECAM1, PGF, PIK3CA, PLAT, PLAU, PMEL, PRAME, PRF1, PTEN, PTGS2, PVR, PXN, PYCARD, RAC1, RARB, RASA1, RASSF1, RB1, RPL27, RPS6KA1, RPS6KA3, S100A1, S100A8, S100B, S100P, SATB1, SCD, SERPINB5, SERPINE1, SHC1, SIX1, SKI, SLC45A2, SMAD4, SMAD7, SNAI1, SOCS1, SOS1, SOX10, SPARC, SPHK1, SPRED1, SPRED2, STAT3, TERT, TGFB1, TGFBI, THBS1, THY1, TIMP1, TIMP2, TLR4, TNF, TNFRSF10B, TP53, TWIST1, TYR, TYRP1, VEGFA, VIM, WHR1, WNT5A, XIAP, YAP1
Column: mmc3.xlsx-Major_Cancers_4GPT-Unnamed_32

Genes (197): ABCB5, ADORA2A, AGO2, AKT1, AKT2, AKT3, ALDH1A1, ARID2, ATF2, ATG5, AXL, B2M, BAP1, BCL2, BECN1, BIRC5, BMI1, BRAF, BTLA, CASP3, CASP8, CCND1, CCNE1, CCR10, CCR7, CD200, CD24, CD248, CD274, CD44, CD47, CD80, CD86, CDH1, CDH2, CDK4, CDKN1A, CDKN1B, CDKN2A, CDKN2B, CFLAR, CIITA, COL1A1, COL4A1, CSPG4, CTAG1B, CTAG2, CTLA4, CTNNB1, CXCL10, CXCL8, CXCR4, DCT, DICER1, E2F1, E2F2, E2F3, EDNRB, ENG, EPAS1, EPHA2, ETV1, EZH2, FAS, FASLG, FGFR1, FLT1, FN1, FOS, FOXD3, FOXM1, FOXO3, GPNMB, HAVCR2, HIF1A, HLA-A, HLA-B, HLA-C, ICOS, ICOSLG, IDO1, IGF1R, IL10, IL1B, IL6, ITGA4, ITGA5, ITGA6, ITGB3, JAK1, JAK2, JUN, KDR, KIT, KLF4, LAG3, LGALS3, MAGEA1, MAGEA10, MAGEA3, MAGEA4, MAP1LC3B, MAP2K1, MAP2K2, MAPK1, MAPK3, MAX, MC1R, MCAM, MET, MITF, MLANA, MMP1, MMP14, MMP2, MMP3, MMP7, MMP9, MTOR, MYC, NANOG, NF1, NFKB1, NGFR, NRAS, PDCD1, PDGFA, PDGFB, PDGFRB, PDPN, PIK3CA, PIK3R1, PMEL, POT1, POU5F1, PRAME, PROM1, PSMB8, PSMB9, PTEN, RAB27A, RAF1, RB1, RELA, RELB, S100A16, S100A2, S100A4, S100A6, S100A7, S100B, SERPINE1, SIRPA, SLC45A2, SMAD3, SMAD4, SNAI1, SNAI2, SOX10, SOX2, SOX4, SOX5, SOX9, SPARC, SSX4, STAT1, STAT2, STAT3, SUZ12, TAP1, TAP2, TBX2, TERT, TGFB1, TGFB2, TGFBR1, TGFBR2, TIMP1, TIMP2, TNC, TNF, TNFRSF18, TNFRSF4, TNFRSF9, TP53, TRPM1, TWIST1, TYR, TYRP1, ULK1, VEGFA, VEGFC, VSIR, WNT5A, XIAP, ZEB1, ZEB2
Column: mmc3.xlsx-Major_Cancers_4GPT-Unnamed_34

Genes (199): ADAM17, AKT1, AKT3, ALK, ANGPT2, APC, ARID1A, ARID1B, ARID2, ATM, ATR, ATRX, AURKA, AURKB, AXIN1, AXIN2, AXL, BAK1, BAX, BCL2, BCL2L1, BCL2L11, BRAF, BRCA1, BRCA2, CASP3, CASP8, CASP9, CCL2, CCL4, CCL5, CCND1, CCND2, CCND3, CCR7, CD274, CDC25C, CDC42, CDH1, CDH2, CDH3, CDK4, CDK6, CDKN2A, CHEK1, CHEK2, CREBBP, CTLA4, CTNNB1, CXCL1, CXCL2, CXCL3, CXCR4, DCT, DNMT1, DNMT3A, DNMT3B, DUSP1, DUSP4, DUSP6, E2F1, E2F2, E2F3, EP300, ERBB3, ERBB4, ETS1, EZH2, FASN, FGFR1, FGFR2, FN1, FOS, FOSL1, FOXM1, FOXO3, FYN, GNA11, GNAQ, GPNMB, GRM1, HK2, HLA-A, HLA-B, HLA-C, HSP90AA1, HSP90AB1, ICAM1, IDO1, IGF1R, IKBKG, ITGA5, ITGB1, JAK1, JAK2, JUN, JUNB, KIT, KITLG, KMT2C, KMT2D, LAG3, LDHA, LEF1, LYN, MAP2K1, MAP2K2, MAPK1, MAPK3, MC1R, MCL1, MDM2, MDM4, MERTK, MET, MITF, MMP1, MMP14, MMP2, MMP3, MMP9, NF1, NFATC1, NFATC2, NFKB1, NOTCH1, NOTCH2, NOTCH3, NOTCH4, NRAS, NTRK1, NTRK2, NTRK3, OCA2, PARP1, PAX3, PDCD1, PIK3CA, PKM, PLK1, PPP6C, PRKCA, PRKCB, PRKCD, PRKCQ, PTEN, PTPN11, RAB17, RAB27A, RAB32, RAC1, RASA1, RASD1, RB1, RECQL4, RELA, S100A2, S100A4, S100A6, S100A9, S100B, SF3B1, SIRT1, SIRT3, SIRT6, SLC24A5, SLC45A2, SMAD3, SOS1, SPARC, SPRY2, SRC, STAT1, STAT3, STAT5B, STK11, TERT, TGFBR1, TGFBR2, TIGIT, TIMP1, TIMP2, TIMP3, TIMP4, TOP2A, TP53, TYR, TYRO3, TYRP1, VAV1, VCAM1, VEGFA, VEGFC, VIM, WNT3, WNT5A, XRCC1, YES1, ZEB1
Column: mmc3.xlsx-Major_Cancers_4GPT-Unnamed_35

Genes (271): ABL1, ADAMTS1, AGR2, AKT1, ALDH1A1, ALDOC, ANK3, APOBEC3B, APOE, AR, ARID1A, ASXL1, ATF4, ATM, AURKA, AURKB, AXIN2, AXL, B3GNT3, B4GALT1, BAD, BAP1, BCL2, BCL2L1, BIRC5, BRAF, BRCA1, BRCA2, BUB1, BUB1B, C1GALT1, CASP8, CCL2, CCL21, CCN1, CCNB1, CCNB2, CCND1, CCND2, CCNE1, CCT2, CD24, CD274, CD44, CD47, CDC20, CDC25C, CDC7, CDH1, CDH2, CDK2, CDK4, CDK6, CDK7, CDKN1B, CDKN2A, CDKN2C, CEACAM5, CEBPA, CGNL1, CHEK1, CHEK2, CLDN4, CREBBP, CTNNB1, CXCL12, CXCL8, CYP2D6, DAXX, DDR2, DDX10, DKK1, DLGAP5, DNAH11, EDA, EEF1A1, EGFR, EIF4G1, ENG, ENO1, EPCAM, EPHA2, EPHA4, ERBB2, ERBB3, ESR1, EXT1, EZH2, FAT1, FAT3, FBXW7, FGFR1, FGFR2, FGFR3, FLT3, FOS, FOXA1, FOXA2, FOXM1, FOXO3, FOXP1, FUT8, FZD7, GALNT1, GALNT3, GATA6, GCNT3, GLI1, GLI2, GLI3, GLUD1, GNAS, GRB2, GSK3B, HMGA2, HNF1A, HNF1B, HNRNPC, HOXB7, HPN, HS2ST1, HSP90AA1, HSPA5, HSPD1, IDH1, IFNG, IGF1, IGF1R, IGF2BP2, IGFBP3, IHH, IKZF1, IL10, IL6, INS, IRF4, ITGA5, JAK1, JAK2, JUN, KDM6A, KIF11, KIF20A, KIF2C, KLRC1, KMT2C, KRAS, KRT19, LDHA, LMTK1, LOX, LOXL2, MAML1, MAP2K4, MAPK1, MAPK3, MDH2, MDM2, MDM4, MEN1, MET, MGAT5, MICA, MICB, MMP2, MMP9, MTOR, MUC1, MUC16, MUC5AC, MYC, MYD88, NCOR1, NCSTN, NEUROG1, NEUROG2, NF1, NFKBIA, NOTCH1, NOX4, NRAS, NTRK1, PABPC1, PAK4, PALB2, PBRM1, PDCD1LG2, PDGFRB, PDPN, PDX1, PGR, PIK3CA, PKM, PLK1, PLK4, POSTN, PRKAR1A, PSEN1, PSEN2, PSPH, PTCH1, PTCH2, PTEN, PTGES3, RAB1A, RALGDS, RB1, REG1A, REG3A, RELA, RNF43, ROBO2, RPL8, RPLP0, S100A4, S100P, SERPINB5, SETD2, SHC1, SHH, SMAD4, SMO, SNAI1, SNAI2, SNRPB, SOCS3, SOS1, SOX9, SPARC, SPINK1, SPP1, SPRY2, SPTBN1, SRC, ST3GAL1, ST6GAL1, STAT1, STAT3, STK11, SUFU, SUMO2, TFRC, TGFBR2, TGM2, TIMP1, TIMP2, TNFAIP3, TNFRSF14, TOX3, TP53, TP53BP1, TP63, TPX2, TSC1, TSC2, TTK, TUBA4A, TWIST1, UBC, UBE2C, UBE2N, UBE2S, UBR5, USP9X, VEGFA, VHL, VIM, WNT1, YAP1, YBX1, ZEB1
Column: mmc3.xlsx-Major_Cancers_4GPT-Unnamed_36

Genes (400): ABCB1, ABCC1, ABCG1, ABCG2, ACACA, ACSL1, ACVR1B, AGR2, AKT1, ALDOA, ANGPT1, ANGPT2, APAF1, APOA1, APOB, APOE, APOL1, ARID1A, ARID2, ATF4, ATF6, ATM, ATR, BAK1, BARD1, BAX, BCL2, BCL2L1, BCL2L2, BRCA1, BRCA2, CA12, CA2, CA9, CALR, CASP1, CASP3, CASP8, CASP9, CCL17, CCL2, CCL20, CCL22, CCL5, CCN1, CCN2, CCND1, CCND2, CCND3, CCNE1, CCNE2, CCR2, CCR4, CCR5, CCR6, CCR7, CD24, CD274, CD28, CD40, CD40LG, CD44, CD80, CD86, CDC25A, CDC25B, CDC25C, CDC42, CDH1, CDH17, CDH2, CDH3, CDK4, CDK6, CDKN1A, CDKN1B, CDKN1C, CDKN2A, CDKN2B, CDKN2C, CDKN2D, CEACAM5, CEACAM6, CFLAR, CHEK1, CHEK2, CHGA, CHGB, CHUK, CLDN1, CLDN7, COL1A1, COL3A1, COL4A1, COL4A2, CPT1A, CREBBP, CTLA4, CXCL1, CXCL10, CXCL12, CXCL2, CXCL3, CXCL8, CXCL9, CXCR1, CXCR2, CXCR4, DDIT3, DNAJB1, DNMT1, DNMT3A, DUSP1, DUSP6, E2F1, E2F2, E2F3, E2F4, E2F5, EGFR, EIF2AK3, ENO1, EP300, EPCAM, EPHA2, EPHB2, EPHB4, ERBB2, ERBB3, ERBB4, EZH2, FADD, FAH, FAS, FASLG, FASN, FCGR2A, FCGR2B, FCGR3A, FCGR3B, FEN1, FGF10, FGF2, FGF7, FGFR1, FGFR2, FGFR3, FGFR4, FH, FLT1, FN1, FNDC1, FOS, FOXC2, FOXP3, GATA6, GCG, GHR, GLS, GLUD1, GLUL, GRB2, GZMB, H2AX, HAVCR2, HGF, HK2, HNF1A, HNF4A, HRAS, HSP90AA1, HSP90AB1, HSPA1A, HSPA5, HSPB1, ICAM1, ICOS, IDH1, IDH2, IGF1R, IGF2, IGF2R, IKBKB, IL10, IL10RA, IL10RB, IL18, IL1A, IL1B, IL1R1, IL2, IL2RA, IL2RB, IL2RG, IL6, IL6R, IL6ST, INS, ITGA2, ITGA6, ITGB1, ITGB4, JAK1, JAK2, JUN, KDM6A, KDR, KIR2DL1, KIR2DL2, KIR2DS1, KIR3DL1, KMT2A, KMT2B, KMT2C, KMT2D, KRAS, KRT17, KRT18, KRT19, KRT7, KRT8, LAG3, LAMA3, LAMB3, LAMC2, LDHA, LDHB, LGR4, LGR5, LIG1, LIN28B, LPL, LTA, LTB, MAD1L1, MANF, MAP2K1, MAP2K2, MAPK1, MAPK14, MAPK3, MAPK8, MAX, MCAM, MCL1, MET, MGMT, MMP14, MMP2, MMP7, MMP9, MRE11, MSLN, MTOR, MUC1, MUC16, MUC4, MUC5AC, MUC5B, MYC, NANOG, NBN, NCR1, NCR2, NCR3, NFKB1, NFKB2, NFKBIA, NKX6-1, NLRP3, NOD1, NOD2, NRAS, NRP1, NRP2, OCLN, PARP1, PARP2, PCNA, PDCD1, PDGFRA, PDGFRB, PDIA3, PDPN, PDX1, PFKP, PGAM1, PGK1, PIK3CA, PKM, PLAT, PLAU, PLAUR, POLD1, POLE, POU5F1, PPARA, PPARG, PPY, PRF1, PROM1, PTEN, PTF1A, RAC1, RAD50, RAD51, RAD52, RB1, RBL1, RBL2, RELA, RELB, RHOA, RICTOR, RNF43, RPTOR, RREB1, RRM1, RRM2, S100A14, S100A2, S100A4, S100A6, S100P, S1PR1, SCD, SDHA, SDHB, SEMA3C, SEMA3E, SEMA4D, SEMA7A, SERPINA1, SERPINA3, SERPINB5, SERPINE1, SERPINH1, SHC1, SLC2A1, SMAD4, SNAI1, SNAI2, SOS1, SOX2, SOX9, SPARC, SPHK1, SPP1, SREBF1, SREBF2, SST, SSTR2, STAT1, STAT3, STAT5A, STAT5B, TACSTD2, TEK, TET2, TFF1, TFF2, TFF3, TGFB1, TGFB2, TGFB3, TGFBR1, TGFBR2, TGFBR3, THBS1, THBS2, THY1, TIMP1, TIMP2, TJP1, TNF, TNFRSF10A, TNFRSF10B, TNFRSF11A, TNFRSF1A, TNFRSF1B, TNFSF10, TNFSF11, TNFSF13, TNFSF13B, TP53, TRADD, TRAF2, TRAF6, TWIST1, VCAM1, VEGFA, VEGFB, VEGFC, VIM, VWF, XBP1, XRCC1, YBX1, ZEB1, ZEB2
Column: mmc3.xlsx-Major_Cancers_4GPT-Unnamed_38

Genes (392): ABL1, ABL2, ACACA, ACAT1, ACLY, ACTA1, ACTA2, ACTB, AKT1, ALDH1A1, ALDOA, ALK, ANGPT1, ANGPT2, ANXA1, ANXA2, APAF1, APC, ARID1A, ATG5, ATG7, ATM, ATP5F1B, ATR, AURKA, AURKB, AXIN1, AXIN2, AXL, BACH1, BAX, BCL2, BECN1, BIRC5, BMP2, BMP4, BMP7, BRCA1, BRCA2, BRIP1, BUB1, BUB1B, CASP3, CASP8, CASP9, CCL2, CCL5, CCN1, CCN2, CCNA2, CCNB1, CCNB2, CCND1, CCND2, CCND3, CCNE1, CCR5, CCR7, CD24, CD274, CD44, CDC20, CDC25A, CDC25B, CDC42, CDH1, CDH2, CDH3, CDK1, CDK2, CDK4, CDK6, CDKN1A, CDKN1B, CDKN2A, CDKN2B, CDKN2C, CEACAM1, CEACAM5, CEBPA, CHEK1, CHEK2, CLDN1, CLDN4, COL1A1, COL3A1, COL4A1, COL4A2, COL5A1, COL6A3, COX4I1, CPT1A, CREBBP, CRK, CRKL, CTLA4, CTNNB1, CXCL1, CXCL10, CXCL12, CXCL2, CXCL8, CXCR4, CYCS, DAPK1, DDIT3, DDX3X, DDX5, DLL4, DNAJC3, DNMT1, DNMT3A, DNMT3B, E2F1, E2F2, E2F3, EGFR, EIF4E, EIF4G1, ELK1, ELN, ENO1, ENO2, EP300, EPCAM, ERBB2, ERBB3, ETS1, ETV4, ETV5, ETV6, EZH2, FANCD2, FAP, FAS, FASLG, FASN, FBN1, FGF1, FGF10, FGF2, FGFR1, FGFR2, FLT1, FLT4, FN1, FOS, FOSL1, FOXA1, FOXA2, FOXM1, FOXO1, FOXO3, FYN, G6PD, GAPDH, GATA6, GLI1, GLI2, GLS, GOT1, GPX1, GRB2, HDAC1, HDAC2, HDAC3, HDAC8, HIF1A, HK2, HMGA2, HMOX1, HNF4A, HNRNPA1, HSPD1, ICAM1, IFNG, IGF1, IGF1R, IGF2, IGF2R, IKBKB, IL10, IL1A, IL1B, IL6, IMPA2, INHBA, INHBB, IRF1, IRF3, ITGA2, ITGA5, ITGAV, ITGB1, ITGB3, ITGB5, JAG1, JUN, JUNB, KAT2B, KDM6A, KIT, KMT2D, KRAS, KRT19, KRT7, KRT8, LCK, LDHA, LDHB, LEFTY1, LEFTY2, LIF, LUM, MAD2L1, MAFF, MAFK, MAP2K1, MAP2K2, MAP3K1, MAP3K14, MAPK1, MAPK14, MAPK3, MAPK6, MAPK8, MAPK9, MAPKAPK2, MCL1, MDM2, MDM4, MET, MMP2, MMP7, MMP9, MSLN, MTA1, MTA2, MUC1, MUC16, MUC17, MUC2, MUC4, MUC5AC, MYB, MYC, MYD88, NF1, NF2, NFATC1, NFATC2, NFKB1, NODAL, NOS3, NOTCH1, NOTCH2, NR3C1, NR4A1, NRG1, OCLN, OSM, PALB2, PARP1, PARP2, PDCD1, PDGFA, PDGFB, PDGFRA, PDGFRB, PDK1, PDK3, PDX1, PFKM, PFKP, PIK3CA, PKM, PLAT, PLAU, PLK1, PLK4, POLR2A, POSTN, PRDX1, PROM1, PTCH1, PTEN, PTGS2, PTPN11, PTPN2, PTPN6, RAB11A, RAB27A, RAB27B, RAB5A, RAB7A, RAC1, RAD51, RAD52, RAF1, RASA1, RASGRF1, RB1, RELA, RET, RHOA, RHOC, RNF43, ROCK1, ROCK2, RPL11, RPL5, RPS3, RPS6KB1, S100A10, S100A2, S100A4, S100P, SERPINE1, SHC1, SHH, SIRT1, SIRT3, SLC16A1, SLC1A5, SLC2A1, SLC3A2, SLC7A11, SLC7A5, SMAD2, SMAD3, SMAD4, SMARCA4, SMARCB1, SMO, SMYD3, SNAI1, SNAI2, SOCS1, SOCS3, SOD2, SOS1, SOS2, SOX9, SPARC, SPP1, SQSTM1, SRC, SREBF1, SRSF1, STAT3, STAT5A, STAT5B, STK11, SUZ12, TEAD1, TEAD4, TEK, TGFBI, TGFBR1, TGFBR2, THBS1, TIMP1, TIMP2, TLN1, TLR2, TLR4, TNF, TNFRSF1A, TNFRSF1B, TP53, TUBB, TWIST1, UHRF1, VCAM1, VCL, VEGFA, VEGFC, VIM, WEE1, WNT3A, WNT5A, WNT7B, WWTR1, XIAP, XRCC1, YAP1, ZAP70, ZBTB16, ZEB1, ZEB2, ZNF217, ZNF703
Column: mmc3.xlsx-Major_Cancers_4GPT-Unnamed_39

Genes (179): ABL1, ABL2, ABLIM1, AFF4, AGTR1, AKT1, AKT3, ALK, AMACR, APOE, AR, ARID1A, ATRX, AURKA, AURKB, AVPR1A, BAX, BCL2L1, BIRC5, BMI1, BRCA1, BRCA2, BTC, CALM1, CASP3, CAV1, CAV2, CCNA2, CCNB1, CCND1, CCND2, CCNE1, CD24, CD44, CDC42, CDK12, CDK4, CDK6, CDKN1A, CDKN1B, CENPE, CHEK1, CHEK2, CLDN4, CREBBP, CTNNB1, CXCL8, CXCR4, CYP17A1, CYP3A4, DAB2IP, DNMT1, DYNLL1, EPHA2, EPHA3, EPHB2, ERBB2, ERCC5, ERG, ESR1, ETS1, ETV1, EZH1, EZH2, FASN, FGF10, FGF19, FGF2, FGFR1, FGFR2, FGFR3, FGFR4, FLI1, FOXA1, FYN, GATA2, GDPD2, GRB2, GSK3B, GSTP1, GSTT1, HDAC1, HDAC3, HIF1A, HMGA1, HNRNPK, HRAS, HSP90AA1, HSP90AB1, ID1, IGF1, IGFBP3, IKBKB, IL6, ILK, ILKAP, IRF1, JAK2, KDM1A, KIT, KLF6, KLK3, LIFR, LMTK2, MAF, MAP3K5, MAPK1, MDM2, MMP2, MMP9, MSMB, MTAP, MTOR, MUCL1, MYC, NCOA2, NCOA4, NCOR2, NKX3-1, NR3C1, PA2G4, PAK6, PARP1, PDGFRA, PDLIM5, PDLIM7, PDPK1, PGR, PIK3CA, PIM1, PIM2, PLAT, PLAU, PLCG1, PRKDC, PSCA, PSMA4, PTEN, PTK2, RAC1, RAD51, RAD51C, RB1, RBM3, RNASEL, RUNX2, SATB1, SERPINB5, SHC1, SIRT1, SKP2, SLC45A3, SMAD4, SNAI2, SOCS1, SOX9, SPINK1, SPOP, SRC, SRD5A2, SREBF1, STAT3, STAT5B, STK4, STMN1, TEK, TERT, TGFBR2, THBS1, TMPRSS2, TNC, TP53, TUBB, UBC, VEGFA, XIAP, XRCC1, YWHAZ, ZEB1
Column: mmc3.xlsx-Major_Cancers_4GPT-Unnamed_40

Genes (200): ABL1, AGR2, AKT1, APC, AR, ARID1A, ARID2, ATM, ATR, AURKA, AURKB, AXIN1, BAX, BCL2, BCL2L1, BIRC5, BMI1, BRAF, BRCA1, BRCA2, BRIP1, CA12, CA9, CASP3, CASP8, CASP9, CCL2, CCL5, CCND1, CCNE1, CD3E, CD4, CD8A, CDH1, CDH11, CDH3, CDK4, CDK6, CDKN1A, CDKN2A, CHD1, CHEK1, CHEK2, CLDN2, CLDN3, CLDN4, CLDN7, COL1A1, COL3A1, CRKL, CTLA4, CTNNA1, CTNNB1, CXCL10, CXCL12, CXCL8, CXCL9, CXCR4, DNMT1, EED, EGFR, EPAS1, ERBB2, ERBB3, ERG, ESR1, ESR2, ETV1, ETV4, EZH2, FANCA, FANCD2, FGFR1, FGFR2, FN1, FOLH1, FOXA1, FOXO1, FOXP1, FOXP3, FYN, GATA2, GSTP1, GZMA, GZMB, HAVCR2, HDAC1, HDAC2, HDAC3, HIF1A, HNF1B, HOXA10, HOXB13, HOXC6, HRAS, IGF1R, IGFBP5, IL1B, IL6, JAK2, KDM6A, KDM6B, KIT, KLK10, KLK11, KLK2, KLK3, KLK4, KLK5, KMT2C, KMT2D, KRAS, LAG3, LEF1, LIN28A, LIN28B, LYN, MCAM, MDM2, MDM4, MET, MKI67, MMP13, MMP14, MMP2, MMP7, MMP9, MYC, NANOG, NCOA1, NCOA2, NCOR1, NEDD9, NFKB1, NKX3-1, NRAS, PARP1, PCNA, PDCD1, PDGFB, PDGFD, PDGFRA, PDGFRB, PIK3CA, PLK1, POT1, POU5F1, PRF1, PTEN, RAD51, RARA, RELA, RORA, RRM2, RUNX2, RUNX3, RXRA, SMAD2, SMAD3, SMAD4, SMARCA2, SMARCA4, SMARCB1, SMARCC1, SNAI1, SOX2, SOX9, SPHK1, SPHK2, SPINK1, SPOP, SRC, STAT3, STAT5A, STAT5B, SUZ12, TBX3, TCF7L2, TERT, TET2, TGFBR2, TIMP1, TIMP2, TMPRSS2, TNC, TNF, TOP2A, TP53, TWIST1, VDR, VEGFA, VEGFC, VIM, WNT1, WNT3A, XRCC1, XRCC3, YES1, ZEB1, ZEB2
Column: mmc3.xlsx-Major_Cancers_4GPT-Unnamed_42

Genes (196): ABL1, ABL2, AKT1, AKT2, AKT3, AMACR, APC, AR, ARID1A, ARID1B, ATM, ATRX, AURKA, AURKB, AXIN1, AXIN2, BCL2, BCL9, BMP4, BMP7, BRAF, BRCA1, BRCA2, CAV1, CAV2, CCND1, CCND2, CCND3, CCNE1, CCNE2, CD44, CDC20, CDH1, CDH2, CDK12, CDK4, CDK6, CDKN1A, CDKN1B, CDKN1C, CDKN2A, CDKN2B, CENPF, CHD1, CHEK2, COL1A1, COL1A2, COL3A1, COL5A1, CRISP3, CTNNB1, CTNNBIP1, DAXX, DNMT1, DNMT3A, DNMT3B, DVL1, DVL2, E2F1, E2F2, E2F3, EED, EGFR, EPCAM, ERBB2, ERBB3, ERBB4, ERG, ETV1, ETV4, ETV5, EZH2, FASN, FGF2, FGF7, FGFR1, FGFR2, FGFR3, FGFR4, FN1, FOS, FOXA1, FOXM1, FYN, FZD7, FZD8, GRB2, GSTP1, HDAC1, HDAC2, HDAC3, HOXB13, HPN, HRAS, IGF1, IGF1R, IGF2, IGF2R, IKBKB, IKBKG, IL6, INSR, IRS1, IRS2, ITGA2, ITGA6, ITGB1, ITGB4, JAK1, JAK2, JUN, KDM6A, KDM6B, KLK3, KMT2C, KRAS, LAMC2, LEF1, LYN, MAP2K1, MAP2K2, MAPK1, MAPK14, MAPK3, MAPK8, MAPK9, MDM2, MDM4, MEF2C, MET, MMP11, MMP2, MMP7, MMP9, MYC, NF1, NF2, NFKB1, NFKB2, NKX3-1, NOTCH1, NOTCH2, NRAS, PIK3CA, PIK3CB, PIK3CD, PIK3R1, PLK1, POT1, PRKCA, PRKCB, PRKCD, PRKCQ, PTEN, PTK2, RAF1, RASA1, RASAL1, RASGRP1, RB1, RELA, RELB, RICTOR, RPTOR, SGK1, SHC1, SMAD2, SMAD3, SMAD4, SMARCA4, SOS1, SPOP, SPP1, SRC, STAT1, STAT2, STAT3, STAT5A, STAT5B, SUZ12, TCF7L2, TERT, TIMP1, TIMP2, TIMP3, TIMP4, TMPRSS2, TP53, TYK2, UBE2C, VEGFA, VIM, WNT1, WNT3A, WNT5A, YES1
Column: mmc3.xlsx-Major_Cancers_4GPT-Unnamed_43

Paper: PMC12461658 (part 4 of 4)
